Gene lists read by software from the paper's tables and supplementary files (Rummagene). Names were converted to human gene symbols, whatever the organism studied; row order is not kept.

Genes (1224): AATF, ABCA12, ABCC4, ABCC8, ABCF3, ABHD14B, ABTB1, ACACA, ACADVL, ACOX1, ACOXL, ACSL3, ACTL6B, ACTR10, ACVR1, ADAMTS12, ADAR, ADTRP, AEN, AFF4, AFG2B, AGER, AGPAT4, AGTPBP1, AIRIM, AKAP11, ALDOC, ALG14, ALX3, AMDHD2, ANAPC11, ANG, ANKEF1, ANKRD1, ANKRD40, ANKRD49, ANKS6, ANO8, ANXA10, APEX2, APOC3, APTX, ARAF, ARFIP2, ARHGAP11A, ARHGAP32, ARID5A, ARL2, ARL9, ARPP21, ASB2, ASXL1, ATAD1, ATF3, ATF6B, ATG10, ATOSB, ATP13A3, ATP5MJ, ATP6V1G1, ATXN1, ATXN3, ATXN7L2, AXIN1, B3GNT4, B3GNT5, B3GNT9, BAHCC1, BAMBI, BATF2, BCAM, BCAS3, BCKDHB, BCL11B, BEND4, BEND7, BIRC2, BLCAP, BMAL2, BMP7, BMS1, BOP1, BORA, BPGM, BRF2, BRIX1, BRWD1, BTBD10, BTBD16, BUD23, BYSL, C10orf67, C11orf68, C12orf43, C14orf39, C15orf61, C18orf21, C19orf53, C1D, C1orf159, C1orf210, C2CD2L, C2orf68, C2orf81, C8orf34, C9orf85, CA13, CAB39, CACHD1, CACNG6, CAMK4, CAMLG, CAPS2, CARF, CASP8AP2, CATSPERG, CC2D1A, CC2D2B, CCDC127, CCDC136, CCDC137, CCDC148, CCDC149, CCDC171, CCDC175, CCDC24, CCDC34, CCDC59, CCDC7, CCDC85C, CCDC86, CCDC88C, CD2AP, CD48, CDCA7L, CDCA8, CDHR3, CDK4, CDK5RAP3, CDKN2A, CDV3, CEACAM19, CENPH, CENPP, CEP85, CERCAM, CERS5, CFAP73, CFAP97, CHCHD1, CHD1, CHD3, CHD7, CHLSN, CILK1, CKAP5, CLDND1, CLHC1, CLN6, CMAS, CMSS1, CNTNAP5, COA4, COIL, COQ5, COX10, COX7A2L, CPNE3, CPS1, CPT2, CRAMP1, CRELD1, CRIP2, CRIPT, CRISPLD2, CRPPA, CRYL1, CSNK1D, CSRNP3, CSTB, CTSB, CTSV, CTTNBP2NL, CUL1, CUTC, CUZD1, CYB561A3, CYB5D1, CYB5D2, CYB5R1, CYTH1, DAB2, DCAF1, DCAF10, DCAF13, DCLRE1A, DCTN3, DCTN6, DCUN1D5, DCXR, DDA1, DDAH1, DDRGK1, DDX10, DDX11, DDX18, DDX21, DDX23, DDX24, DDX27, DDX28, DDX31, DDX41, DDX47, DDX49, DDX50, DDX51, DDX52, DDX53, DDX54, DDX55, DDX56, DEAF1, DEGS2, DENND4A, DENND5B, DEPDC1, DEPDC7, DFFB, DGAT1, DHRS3, DHX33, DHX57, DIAPH2, DIMT1, DKC1, DLG3, DLK2, DMXL1, DNAAF9, DNAJA2, DNAL4, DNMBP, DNTTIP1, DNTTIP2, DOC2A, DOCK11, DOCK4, DOHH, DOLK, DPH6, DPPA4, DRGX, DRICH1, DSN1, DTL, DTWD1, DTX3, DUSP1, DUSP11, DUX4, DYNC1I2, DYRK1A, DZANK1, E2F5, E2F8, EBNA1BP2, ECEL1, EDN1, EEF1B2, EEF1D, EEIG2, EFCAB14, EFCAB7, EFHB, EFHC2, EFHD1, EID3, EIF2S2, EIF3L, EIF4E3, EIPR1, ELAVL1, ELL3, ELMOD2, ELOC, EMG1, EMX1, EN1, EN2, ENSA, ERGIC2, ERICH1, ERICH2, ESF1, ESRRA, ETV4, ETV6, EWSR1, EXOC4, EXOSC10, EXOSC2, EXOSC5, EXOSC8, EXOSC9, FADS3, FAM111A, FAM131A, FAM131C, FAM13A, FAM193B, FAM204A, FAM229B, FAM32A, FAM3A, FAM76B, FANCD2, FANCG, FAR2, FAU, FBL, FBLIM1, FBXL2, FBXL22, FBXO36, FBXW10B, FBXW11, FEN1, FEZ2, FGF14, FGF5, FGF7, FHIT, FKBP15, FOXA1, FOXI1, FOXJ2, FOXK1, FOXL2NB, FOXM1, FPR1, FRMD8, FTSJ3, FXYD1, GAB1, GALNT17, GALNT5, GAR1, GARIN5A, GAS2, GASK1B, GCLC, GDE1, GEMIN2, GET3, GET4, GFPT1, GGT5, GIN1, GINM1, GJC1, GLCCI1, GLE1, GLI2, GLOD4, GMPR2, GNL2, GNL3, GNL3L, GON7, GORAB, GPALPP1, GPATCH4, GPR137, GPR157, GPR161, GPR65, GPRC5B, GPRIN3, GRAMD1B, GRAMD2A, GRINA, GRWD1, GSKIP, GTF3C1, GTPBP4, GTSF1L, GYG2, GZF1, H1-10, H1-2, HAP1, HAUS7, HDDC2, HDHD3, HEATR1, HEATR5B, HECTD1, HELZ, HERC4, HERPUD2, HES6, HES7, HEXD, HINT3, HJURP, HMGA1, HMGA2, HMGB2, HMGB3, HMGN2, HMGXB3, HORMAD1, HOXB5, HOXD9, HS1BP3, HSPB6, HTD2, IDH3G, IER5, IFI16, IFI27L2, ILF3, IMP3, IMP4, INO80B, INO80C, INO80E, INPP5J, INTS15, INTS3, INTS4, IP6K1, IP6K2, IPCEF1, IQGAP3, IQSEC1, IRAK4, IRX2, JADE3, JAZF1, JPT1, JRK, KAT6A, KBTBD2, KCNB2, KCNC4, KCNJ14, KCTD1, KCTD6, KDM4A, KDM5D, KDM7A, KIAA0319L, KIAA1755, KIF2A, KIF2B, KIF3B, KLF6, KLHDC4, KLHDC9, KLHL35, KLLN, KNOP1, KRCC1, KREMEN2, KRI1, KRR1, KXD1, KYAT3, L3MBTL3, LARP4, LDB2, LDOC1, LEKR1, LEMD1, LENG9, LEO1, LETMD1, LEUTX, LHFPL6, LHX6, LHX8, LIAT1, LIN28A, LIN28B, LLPH, LOC730098, LRCH1, LRCH2, LRP10, LRP12, LRP4, LRRC10B, LRRC23, LRRC26, LRRC40, LRRC47, LRRC75A, LRRN4, LRWD1, LSM14B, LSM3, LSM7, LURAP1L, LYAR, LZTS1, M1AP, MACROD2, MAD2L1BP, MAD2L2, MAF1, MAFB, MAGED2, MAGEH1, MAK16, MALT1, MAP2K5, MAP3K14, MAP3K9, MAPK13, MAPKBP1, MBIP, MCEE, MCM10, MCOLN3, MDN1, MEAK7, MED12L, MED16, MED21, MED27, MESP1, METTL22, METTL25B, METTL5, MFSD1, MIF4GD, MIS18BP1, MIX23, MKI67, MMP24, MNDA, MNX1, MOB2, MON2, MPHOSPH10, MPHOSPH6, MPND, MPPED2, MRI1, MRPL40, MRPS27, MRPS31, MRTO4, MS4A12, MTCL2, MTUS1, MTX2, MUS81, MXD3, MXI1, MXRA8, MYBBP1A, MYBPH, MYCN, MYL3, MYL5, MYLK4, MYO10, MYRFL, MYRIP, N4BP1, NAA10, NACC2, NARF, NAT10, NBAS, NBEA, NCAPD2, NCF2, NCKAP5, NCOA4, NDP, NECTIN2, NFIB, NFIC, NFKBIE, NGDN, NHEJ1, NIFK, NIN, NIP7, NKD1, NKIRAS2, NKRF, NKX2-3, NLE1, NLK, NMD3, NOAZFP, NOC2L, NOC3L, NOC4L, NOL10, NOL11, NOL12, NOL6, NOL7, NOL8, NOL9, NOLC1, NOM1, NONO, NOP14, NOP16, NOP2, NOP53, NOP56, NOP58, NOP9, NOVA1, NPM1, NPM2, NPM3, NPR1, NRG2, NRIP1, NSA2, NSMAF, NSUN5, NTRK3, NUAK1, NUAK2, NUB1, NUCKS1, NUCLEOLIN, NUDT14, NUDT16, NUDT19, NUDT8, NUFIP1, NUP188, NUSAP1, NVL, OARD1, OGDHL, OLFM1, OMD, OPLAH, ORC4, ORC6, OSBPL3, OSCP1, OSER1, OSGIN2, OSMR, OTUD5, OTUD7A, OTULINL, P2RX6, P3H1, P3H3, PAFAH1B2, PAGE1, PAK1IP1, PAPSS1, PAQR6, PARP10, PARP2, PARS2, PAX2, PBDC1, PCDH1, PCDHAC1, PCDHGA2, PCGF5, PCID2, PCP4, PCTP, PDCD11, PDCD7, PDGFRL, PDIA5, PDK1, PDK3, PDZD8, PELI3, PELO, PELP1, PES1, PEX14, PFDN1, PFKFB4, PGAM2, PGRMC1, PHAF1, PHF2, PHF21B, PHF6, PHLDA1, PHLDA2, PHTF1, PIGO, PIK3CB, PIM1, PIN4, PINX1, PITX1, PJA1, PKMYT1, PLEK, PLEKHM1, PLOD2, PLPP4, PNKP, PNMA6A, PNO1, PNPLA3, PNRC1, POLE3, POLR1A, POLR1B, POLR1E, POLR1F, POLR1G, POLR1H, POLR2F, POLR2K, POP1, POP5, POP7, POPDC3, POU2F3, PPCS, PPDPF, PPFIA3, PPID, PPIL1, PPM1B, PPM1E, PPP1R1C, PPP1R3D, PPP1R7, PRDM1, PRDM10, PRDM5, PRIMA1, PRMT6, PRMT7, PRR19, PRR29, PRRG2, PSPC1, PSTK, PTMS, PTPN11, PTPN13, PTPN6, PUM3, PURG, PVALB, PVRIG, PWP1, PXMP4, PYCARD, PYM1, QTGAL, RABAC1, RABGEF1, RAC1, RAE1, RASSF4, RBBP5, RBFOX1, RBIS, RBL2, RBM18, RBM19, RBM20, RBM28, RBM34, RBM43, RBMS2, RBMX2, RCAN3, RDM1, RESF1, RETSAT, REXO2, REXO4, REXO5, RGCC, RGS12, RGS19, RGS6, RHOJ, RIMKLA, RIMS3, RIN2, RIOK1, RIOX1, RIOX2, RLF, RMP64, RNF115, RNF125, RNF144B, RNF215, RNFT1, RNMT, RNPEPL1, RPAIN, RPAP2, RPF1, RPF2, RPL10A, RPL13, RPL13A, RPL18, RPL18A, RPL19, RPL21, RPL22L1, RPL23A, RPL29, RPL3, RPL34, RPL4, RPL5, RPL7, RPL7A, RPL7L1, RPL8, RPL9, RPP30, RPP38, RPS11, RPS19BP1, RPS26, RPS3A, RPS6KA3, RPS6KA6, RREB1, RRN3, RRP1, RRP12, RRP15, RRP1B, RRP36, RRP7A, RRP8, RRS1, RSAD2, RSL1D1, RSL24D1, RSPH14, RSRC2, RTF2, RUSF1, S100A13, S100A2, SALL1, SAMD14, SAMD15, SANBR, SAPCD2, SCAND3, SCML2, SCN5A, SDAD1, SDHA, SDHAF2, SEC24A, SELENBP1, SELENOF, SELENOH, SEMA6C, SENP3, SENP5, SEPTIN7, SERF2, SERTAD3, SESN1, SETD7, SETMAR, SF3B3, SFN, SFRP1, SGF29, SGMS1, SH3PXD2B, SH3TC1, SHLD3, SIGIRR, SIMC1, SIPA1, SIRT2, SIRT7, SIX1, SLBP, SLC1A3, SLC30A3, SLC35F3, SLC35F4, SLC67A2, SLC6A13, SLC6A15, SLC6A17, SLC7A10, SMAD2, SMARCA5, SMARCB1, SMC2, SMG6, SMIM20, SMKR1, SMPDL3A, SMUG1, SNAPC1, SNAPC3, SNAPIN, SNORC, SNRNP35, SNX10, SNX15, SNX30, SNX7, SOWAHB, SOX15, SP140, SP5, SPATA17, SPATA2, SPATS2L, SPC24, SPDEF, SPECC1, SPG11, SPIN4, SPMAP1, SPNS1, SPOCD1, SPON1, SPRY3, SPTBN4, SPTY2D1, SREK1IP1, SRFBP1, SRP14, SRP54, SRSF5, SRSF9, SS18L2, ST6GAL2, STEAP3, STK24, STK33, STON2, STOX1, STX17, SUB1, SUCO, SUMO1, SUPT16H, SUPT20H, SURF2, SURF6, SUZ12, SYCE3, SYDE2, SYTL3, TACSTD2, TAF13, TAF1B, TAF1C, TAF1D, TAF4B, TANK, TAOK2, TAS2R5, TAX1BP3, TBC1D1, TBC1D13, TBC1D9B, TBCA, TBCK, TBL1X, TBL3, TBPL1, TCEA1, TCHHL1, TCOF1, TENM2, TERB2, TERF1, TEX264, TFCP2L1, TFF3, TGDS, THAP3, THTPA, THUMPD3, THYN1, TIAM2, TICAM1, TIFA, TIGD1, TIMM13, TLCD2, TMA16, TMEM108, TMEM120B, TMEM131L, TMEM143, TMEM151A, TMEM177, TMEM178B, TMEM187, TMEM212, TMEM217, TMEM31, TMEM35B, TMEM37, TMEM42, TMEM50B, TMEM62, TMEM79, TMOD2, TMPRSS15, TMX1, TNFAIP1, TNFRSF9, TNNI1, TNNT2, TNPO2, TOP1, TOP2A, TOX, TOX4, TPCN2, TPPP3, TRA2A, TRAF6, TRDMT1, TRERF1, TRIM27, TRIM41, TRIM51, TRIM52, TRIM61, TRMT10A, TRMT1L, TRMT5, TRO, TSEN15, TSG101, TSLIG3C, TSPAN6, TSPYL1, TSPYL6, TSR2, TSSK3, TTC27, TTC28, TTC3, TTF1, TTK, TTLL1, TTLL2, TUB, TULP3, TUT4, TWIST2, UBD, UBE2N, UBE2R2, UBE2T, UBE2W, UBFD1, UBLCP1, UBR3, UBTF, UBXN11, UBXN8, UFD1, UPF3B, URB1, URB2, USF3, USO1, USP35, USP36, USP37, USP44, USP46, USP51, UTP15, UTP18, UTP20, UTP23, UTP3, UTP4, UTP6, VASN, VAX1, VENTX, VEPH1, VGLL3, VGLL4, VMP1, VPS51, VSIG4, VWA5A, WASL, WDCP, WDFY3, WDR12, WDR3, WDR33, WDR36, WDR45, WDR55, WDR74, WDR76, WDR82, WDSUB1, WEE1, XDH, XNDC1N, XPO6, XRN2, YAP1, YWHAB, YWHAE, YWHAG, YWHAQ, YY1, YY1AP1, ZBED5, ZBTB37, ZBTB43, ZC3H14, ZCCHC10, ZCCHC2, ZCCHC7, ZCCHC9, ZDHHC14, ZEB2, ZFAND2B, ZFHX2, ZFHX4, ZFX, ZKSCAN2, ZMAT4, ZMYM4, ZNF106, ZNF121, ZNF136, ZNF142, ZNF146, ZNF154, ZNF16, ZNF202, ZNF275, ZNF276, ZNF280C, ZNF286A, ZNF300, ZNF324B, ZNF354A, ZNF362, ZNF385B, ZNF397, ZNF404, ZNF415, ZNF419, ZNF428, ZNF444, ZNF461, ZNF483, ZNF507, ZNF519, ZNF554, ZNF57, ZNF571, ZNF575, ZNF577, ZNF583, ZNF586, ZNF593, ZNF596, ZNF597, ZNF615, ZNF622, ZNF627, ZNF660, ZNF668, ZNF678, ZNF689, ZNF691, ZNF692, ZNF696, ZNF71, ZNF713, ZNF75A, ZNF77, ZNF771, ZNF787, ZNF790, ZNF793, ZNF800, ZNF816, ZNF837, ZNF853, ZNF860, ZNF865, ZNF878, ZSCAN1, ZSCAN25, ZSCAN26, ZSWIM3, ZXDC, ZZZ3
Column: MSB-16-e9469-s002.xlsx-Cell_lines-ENSG_ID
Caption: now on collectively denoted as fibrillar center and 1,031 localized to the whole nucleolus (**Dataset EV1**)  Dataset EV1  Click here for additional data file

Genes (1222): AATF, ABCA12, ABCC4, ABCC8, ABCF3, ABHD14B, ABTB1, ACACA, ACADVL, ACOX1, ACOXL, ACSL3, ACTL6B, ACTR10, ACVR1, ADAMTS12, ADAR, ADTRP, AEN, AFF4, AFG2B, AGER, AGPAT4, AGTPBP1, AIRIM, AKAP11, ALDOC, ALG14, ALX3, AMDHD2, ANAPC11, ANG, ANKEF1, ANKRD1, ANKRD40, ANKRD49, ANKS6, ANO8, ANXA10, APEX2, APOC3, APTX, ARAF, ARFIP2, ARHGAP11A, ARHGAP32, ARID5A, ARL2, ARL9, ARPP21, ASB2, ASXL1, ATAD1, ATF3, ATF6B, ATG10, ATOSB, ATP13A3, ATP5MJ, ATP6V1G1, ATXN1, ATXN3, ATXN7L2, AXIN1, B3GNT4, B3GNT5, B3GNT9, BAHCC1, BAMBI, BATF2, BCAM, BCAS3, BCKDHB, BCL11B, BEND4, BEND7, BIRC2, BLCAP, BMAL2, BMP7, BMS1, BOP1, BORA, BPGM, BRF2, BRIX1, BRWD1, BTBD10, BTBD16, BUD23, BYSL, C10orf67, C11orf68, C12orf43, C14orf39, C15orf61, C18orf21, C19orf53, C1D, C1orf159, C1orf210, C2CD2L, C2orf68, C2orf81, C8orf34, C9orf85, CA13, CAB39, CACHD1, CACNG6, CAMK4, CAMLG, CAPS2, CARF, CASP8AP2, CATSPERG, CC2D1A, CC2D2B, CCDC127, CCDC136, CCDC137, CCDC148, CCDC149, CCDC171, CCDC175, CCDC24, CCDC34, CCDC59, CCDC7, CCDC85C, CCDC86, CCDC88C, CD2AP, CD48, CDCA7L, CDCA8, CDHR3, CDK4, CDK5RAP3, CDKN2A, CDV3, CEACAM19, CENPH, CENPP, CEP85, CERCAM, CERS5, CFAP73, CFAP97, CHCHD1, CHD1, CHD3, CHD7, CHLSN, CILK1, CKAP5, CLDND1, CLHC1, CLN6, CMAS, CMSS1, CNTNAP5, COA4, COIL, COQ5, COX10, COX7A2L, CPNE3, CPS1, CPT2, CRAMP1, CRELD1, CRIP2, CRIPT, CRISPLD2, CRPPA, CRYL1, CSNK1D, CSRNP3, CSTB, CTSB, CTSV, CTTNBP2NL, CUL1, CUTC, CUZD1, CYB561A3, CYB5D1, CYB5D2, CYB5R1, CYTH1, DAB2, DCAF1, DCAF10, DCAF13, DCLRE1A, DCTN3, DCTN6, DCUN1D5, DCXR, DDA1, DDAH1, DDRGK1, DDX10, DDX11, DDX18, DDX21, DDX23, DDX24, DDX27, DDX28, DDX31, DDX41, DDX47, DDX49, DDX50, DDX51, DDX52, DDX53, DDX54, DDX55, DDX56, DEAF1, DEGS2, DENND4A, DENND5B, DEPDC1, DEPDC7, DFFB, DGAT1, DHRS3, DHX33, DHX57, DIAPH2, DIMT1, DKC1, DLG3, DLK2, DMXL1, DNAAF9, DNAJA2, DNAL4, DNMBP, DNTTIP1, DNTTIP2, DOC2A, DOCK11, DOCK4, DOHH, DOLK, DPH6, DPPA4, DRGX, DRICH1, DSN1, DTL, DTWD1, DTX3, DUSP1, DUSP11, DUX4, DYNC1I2, DYRK1A, DZANK1, E2F5, E2F8, EBNA1BP2, ECEL1, EDN1, EEF1B2, EEF1D, EEIG2, EFCAB14, EFCAB7, EFHB, EFHC2, EFHD1, EID3, EIF2S2, EIF3L, EIF4E3, EIPR1, ELAVL1, ELL3, ELMOD2, ELOC, EMG1, EMX1, EN1, EN2, ENSA, ERGIC2, ERICH1, ERICH2, ESF1, ESRRA, ETV4, ETV6, EWSR1, EXOC4, EXOSC10, EXOSC2, EXOSC5, EXOSC8, EXOSC9, FADS3, FAM111A, FAM131A, FAM131C, FAM13A, FAM193B, FAM204A, FAM229B, FAM32A, FAM3A, FAM76B, FANCD2, FANCG, FAR2, FAU, FBL, FBLIM1, FBXL2, FBXL22, FBXO36, FBXW10B, FBXW11, FEN1, FEZ2, FGF14, FGF5, FGF7, FHIT, FKBP15, FOXA1, FOXI1, FOXJ2, FOXK1, FOXL2NB, FOXM1, FPR1, FRMD8, FTSJ3, FXYD1, GAB1, GALNT17, GALNT5, GAR1, GARIN5A, GAS2, GASK1B, GCLC, GDE1, GEMIN2, GET3, GET4, GFPT1, GGT5, GIN1, GINM1, GJC1, GLCCI1, GLE1, GLI2, GLOD4, GMPR2, GNL2, GNL3, GNL3L, GON7, GORAB, GPALPP1, GPATCH4, GPR137, GPR157, GPR161, GPR65, GPRC5B, GPRIN3, GRAMD1B, GRAMD2A, GRINA, GRWD1, GSKIP, GTF3C1, GTPBP4, GTSF1L, GYG2, GZF1, H1-10, H1-2, HAP1, HAUS7, HDDC2, HDHD3, HEATR1, HEATR5B, HECTD1, HELZ, HERC4, HERPUD2, HES6, HES7, HEXD, HINT3, HJURP, HMGA1, HMGA2, HMGB2, HMGB3, HMGN2, HMGXB3, HOMEZ, HORMAD1, HOXB5, HOXD9, HS1BP3, HSPB6, HTD2, IDH3G, IER5, IFI16, IFI27L2, ILF3, IMP3, IMP4, INO80B, INO80C, INO80E, INPP5J, INTS15, INTS3, INTS4, IP6K1, IP6K2, IPCEF1, IQGAP3, IQSEC1, IRAK4, IRX2, JADE3, JAZF1, JPT1, JRK, KAT6A, KBTBD2, KCNB2, KCNC4, KCNJ14, KCTD1, KCTD6, KDM4A, KDM5D, KDM7A, KIAA0319L, KIAA1755, KIF2A, KIF2B, KIF3B, KLF6, KLHDC4, KLHDC9, KLHL35, KLLN, KNOP1, KRCC1, KREMEN2, KRI1, KRR1, KXD1, KYAT3, L3MBTL3, LARP4, LDB2, LDOC1, LEKR1, LEMD1, LENG9, LEO1, LETMD1, LEUTX, LHFPL6, LHX6, LHX8, LIAT1, LIN28A, LIN28B, LLPH, LRCH1, LRCH2, LRP10, LRP12, LRP4, LRRC10B, LRRC23, LRRC26, LRRC40, LRRC47, LRRC75A, LRRN4, LRWD1, LSM14B, LSM3, LSM7, LURAP1L, LYAR, LZTS1, M1AP, MACROD2, MAD2L1BP, MAD2L2, MAF1, MAFB, MAGED2, MAGEH1, MAK16, MALT1, MAP2K5, MAP3K14, MAP3K9, MAPK13, MAPKBP1, MBIP, MCEE, MCM10, MCOLN3, MDN1, MEAK7, MED12L, MED16, MED21, MED27, MESP1, METTL22, METTL25B, METTL5, MFSD1, MIF4GD, MIS18BP1, MIX23, MKI67, MMP24, MNDA, MNX1, MOB2, MON2, MPHOSPH10, MPHOSPH6, MPND, MPPED2, MRI1, MRPL40, MRPS27, MRPS31, MRTO4, MS4A12, MTCL2, MTUS1, MTX2, MUS81, MXD3, MXI1, MXRA8, MYBBP1A, MYBPH, MYCN, MYL3, MYL5, MYLK4, MYO10, MYRFL, MYRIP, N4BP1, NAA10, NACC2, NARF, NAT10, NBAS, NBEA, NCAPD2, NCF2, NCKAP5, NCOA4, NDP, NECTIN2, NFIB, NFIC, NFKBIE, NGDN, NHEJ1, NIFK, NIN, NIP7, NKD1, NKIRAS2, NKRF, NKX2-3, NLE1, NLK, NMD3, NOAZFP, NOC2L, NOC3L, NOC4L, NOL10, NOL11, NOL12, NOL6, NOL7, NOL8, NOL9, NOLC1, NOM1, NONO, NOP14, NOP16, NOP2, NOP53, NOP56, NOP58, NOP9, NOVA1, NPM1, NPM2, NPM3, NPR1, NRG2, NRIP1, NSA2, NSMAF, NSUN5, NTRK3, NUAK1, NUAK2, NUB1, NUCKS1, NUCLEOLIN, NUDT14, NUDT16, NUDT19, NUDT8, NUFIP1, NUP188, NUSAP1, NVL, OARD1, OGDHL, OLFM1, OMD, OPLAH, ORC4, ORC6, OSBPL3, OSCP1, OSER1, OSGIN2, OSMR, OTUD5, OTUD7A, OTULINL, P2RX6, P3H1, P3H3, PAFAH1B2, PAGE1, PAK1IP1, PAPSS1, PAQR6, PARP10, PARP2, PARS2, PAX2, PBDC1, PCDH1, PCDHAC1, PCDHGA2, PCGF5, PCID2, PCP4, PCTP, PDCD11, PDCD7, PDGFRL, PDIA5, PDK1, PDK3, PDZD8, PELI3, PELO, PELP1, PES1, PEX14, PFDN1, PFKFB4, PGAM2, PGRMC1, PHAF1, PHF2, PHF21B, PHF6, PHLDA1, PHLDA2, PHTF1, PIGO, PIK3CB, PIM1, PIN4, PINX1, PITX1, PJA1, PKMYT1, PLEK, PLEKHM1, PLOD2, PLPP4, PNKP, PNMA6A, PNO1, PNPLA3, PNRC1, POLE3, POLR1A, POLR1B, POLR1E, POLR1F, POLR1G, POLR1H, POLR2F, POLR2K, POP1, POP5, POP7, POPDC3, POU2F3, PPCS, PPDPF, PPFIA3, PPID, PPIL1, PPM1B, PPM1E, PPP1R1C, PPP1R3D, PPP1R7, PRDM1, PRDM10, PRDM5, PRIMA1, PRMT6, PRMT7, PRR19, PRR29, PRRG2, PSPC1, PSTK, PTMS, PTPN11, PTPN13, PTPN6, PUM3, PURG, PVALB, PVRIG, PWP1, PXMP4, PYCARD, PYM1, QTGAL, RABAC1, RABGEF1, RAC1, RAE1, RASSF4, RBBP5, RBFOX1, RBIS, RBL2, RBM18, RBM19, RBM20, RBM28, RBM34, RBM43, RBMS2, RBMX2, RCAN3, RDM1, RESF1, RETSAT, REXO2, REXO4, REXO5, RGCC, RGS12, RGS19, RGS6, RHOJ, RIMKLA, RIMS3, RIN2, RIOK1, RIOX1, RIOX2, RLF, RMP64, RNF115, RNF125, RNF144B, RNF215, RNFT1, RNMT, RNPEPL1, RPAIN, RPAP2, RPF1, RPF2, RPL10A, RPL13, RPL13A, RPL18, RPL18A, RPL19, RPL21, RPL22L1, RPL23A, RPL29, RPL3, RPL34, RPL4, RPL5, RPL7, RPL7A, RPL7L1, RPL8, RPL9, RPP30, RPP38, RPS11, RPS19BP1, RPS26, RPS3A, RPS6KA3, RPS6KA6, RREB1, RRN3, RRP1, RRP12, RRP15, RRP1B, RRP36, RRP7A, RRP8, RRS1, RSAD2, RSL1D1, RSL24D1, RSPH14, RSRC2, RTF2, RUSF1, S100A13, S100A2, SALL1, SAMD14, SAMD15, SANBR, SAPCD2, SCAND3, SCML2, SCN5A, SDAD1, SDHA, SDHAF2, SEC24A, SELENBP1, SELENOF, SELENOH, SEMA6C, SENP3, SENP5, SEPTIN7, SERF2, SERTAD3, SESN1, SETD7, SETMAR, SF3B3, SFN, SFRP1, SGF29, SGMS1, SH3PXD2B, SH3TC1, SIGIRR, SIMC1, SIPA1, SIRT2, SIRT7, SIX1, SLBP, SLC1A3, SLC30A3, SLC35F3, SLC35F4, SLC67A2, SLC6A13, SLC6A15, SLC6A17, SLC7A10, SMAD2, SMARCA5, SMARCB1, SMC2, SMG6, SMIM20, SMKR1, SMPDL3A, SMUG1, SNAPC1, SNAPC3, SNAPIN, SNORC, SNRNP35, SNX10, SNX15, SNX30, SNX7, SOWAHB, SOX15, SP140, SP5, SPATA17, SPATA2, SPATS2L, SPC24, SPDEF, SPECC1, SPG11, SPIN4, SPMAP1, SPNS1, SPOCD1, SPON1, SPRY3, SPTBN4, SPTY2D1, SREK1IP1, SRFBP1, SRP14, SRP54, SRSF5, SRSF9, SS18L2, ST6GAL2, STEAP3, STK24, STK33, STON2, STOX1, STX17, SUB1, SUCO, SUMO1, SUPT16H, SUPT20H, SURF2, SURF6, SUZ12, SYCE3, SYDE2, SYTL3, TACSTD2, TAF13, TAF1B, TAF1C, TAF1D, TAF4B, TANK, TAOK2, TAS2R5, TAX1BP3, TBC1D1, TBC1D13, TBC1D9B, TBCA, TBCK, TBL1X, TBL3, TBPL1, TCEA1, TCHHL1, TCOF1, TENM2, TERB2, TERF1, TEX264, TFCP2L1, TFF3, TGDS, THAP3, THTPA, THUMPD3, THYN1, TIAM2, TICAM1, TIFA, TIGD1, TIMM13, TLCD2, TMA16, TMEM108, TMEM120B, TMEM131L, TMEM143, TMEM151A, TMEM177, TMEM178B, TMEM187, TMEM212, TMEM217, TMEM31, TMEM35B, TMEM37, TMEM42, TMEM50B, TMEM62, TMEM79, TMOD2, TMPRSS15, TMX1, TNFAIP1, TNFRSF9, TNNI1, TNNT2, TNPO2, TOP1, TOP2A, TOX, TOX4, TPCN2, TPPP3, TRA2A, TRAF6, TRDMT1, TRERF1, TRIM27, TRIM41, TRIM51, TRIM52, TRIM61, TRMT10A, TRMT1L, TRMT5, TRO, TSEN15, TSG101, TSLIG3C, TSPAN6, TSPYL1, TSPYL6, TSR2, TSSK3, TTC27, TTC28, TTC3, TTF1, TTK, TTLL1, TTLL2, TUB, TULP3, TUT4, TWIST2, UBD, UBE2N, UBE2R2, UBE2T, UBE2W, UBFD1, UBLCP1, UBR3, UBTF, UBXN11, UBXN8, UFD1, UPF3B, URB1, URB2, USF3, USO1, USP35, USP36, USP37, USP44, USP46, USP51, UTP15, UTP18, UTP20, UTP23, UTP3, UTP4, UTP6, VASN, VAX1, VENTX, VEPH1, VGLL3, VGLL4, VMP1, VPS51, VSIG4, VWA5A, WASL, WDCP, WDFY3, WDR12, WDR3, WDR33, WDR36, WDR45, WDR55, WDR74, WDR76, WDR82, WDSUB1, WEE1, XDH, XPO6, XRN2, YAP1, YWHAB, YWHAE, YWHAG, YWHAQ, YY1, YY1AP1, ZBED5, ZBTB37, ZBTB43, ZC3H14, ZCCHC10, ZCCHC2, ZCCHC7, ZCCHC9, ZDHHC14, ZEB2, ZFAND2B, ZFHX2, ZFHX4, ZFX, ZKSCAN2, ZMAT4, ZMYM4, ZNF106, ZNF117, ZNF121, ZNF136, ZNF142, ZNF146, ZNF154, ZNF16, ZNF202, ZNF275, ZNF276, ZNF280C, ZNF286A, ZNF300, ZNF324B, ZNF354A, ZNF362, ZNF385B, ZNF397, ZNF404, ZNF415, ZNF419, ZNF428, ZNF444, ZNF461, ZNF483, ZNF507, ZNF519, ZNF554, ZNF57, ZNF571, ZNF575, ZNF577, ZNF583, ZNF586, ZNF593, ZNF596, ZNF597, ZNF615, ZNF622, ZNF627, ZNF660, ZNF668, ZNF678, ZNF689, ZNF691, ZNF692, ZNF696, ZNF71, ZNF713, ZNF75A, ZNF77, ZNF771, ZNF787, ZNF790, ZNF793, ZNF800, ZNF816, ZNF837, ZNF853, ZNF860, ZNF865, ZNF878, ZSCAN1, ZSCAN25, ZSCAN26, ZSWIM3, ZXDC
Column: MSB-16-e9469-s002.xlsx-Cell_lines-Gene_name
Caption: now on collectively denoted as fibrillar center and 1,031 localized to the whole nucleolus (**Dataset EV1**)  Dataset EV1  Click here for additional data file

Paper: PMC7397901 (part 2 of 2)
